Paper: PMC4208701
Source: Rummagene, which extracts columns of genes from supplementary tables. Genes are given as human symbols even where the study used another organism, and not in the table's order.

Column: v1.xml-Table_3-U_1
Genes (10): DAPK1 TFAM IL33 PICALM PRNP NEDD9 LDLR MTHFR SORCS1 APOE

Column: v1.xml-Table_3-U_3
Genes (9): NEDD9 LDLR MS4A4E SORCS1 CALHM1 CLU PRNP DAPK1 PICALM

Column: v1.xml-Table_3-Unnamed_5
Genes (8): NEDD9 PICALM MTHFR OTC APOE TNK1 SORCS1 PRNP

Column: v1.xml-Table_3-Unnamed_7
Genes (12): DAPK1 TFAM CD2AP PICALM EXOC3L2 PRNP CCR2 SORCS1 ENTPD7 IL33 BIN1 NEDD9
